Source: Rummagene, which extracts columns of genes from supplementary tables. Genes are given as human symbols even where the study used another organism, and not in the table's order.

Genes (60): MTG1 ELOVL4 NDUFV2 ATP2A1 CYCS ABCB7 MPC1 HADHA ORAI1 COX5A SLC25A46 SV2A NDUFA7 TBX1 PGLYRP1 SQOR COX6A1 COX5B HADHB COXFA4 NDUFB7 CRYAB RDH14 FDPS NDUFA13 NDUFC2 NDUFB5 PUDP PPP1R3A MPV17 PHOSPHO2 DNAJA3 MPC2 NDUFS6 FASN RNGTT FDX2 NDUFA9 AK3 NDUFA6 TTN HPS5 PRKCD ACADVL NDUFB8 SLC35A2 DHCR24 LYZ EIF5B GPD1 PCSK5 ECH1 AEBP2 ELOVL7 GUCY2F MAFB ETFDH NDUFA12 SENP7 NDUFV1
Column: ieaa003_suppl_supplementary_table_s9.xlsx-DEGs-Unnamed_20
Caption: on NR, NT, Swiss-Prot, GO, KO, COG, KOG, and Pfam databases (Supp Tables S6, **S9**)  Click here for additional data file

Paper: PMC7039226
